Source: Rummagene, which extracts columns of genes from supplementary tables. Genes are given as human symbols even where the study used another organism, and not in the table's order.

Genes (13): BHLHE40, BMP2, CXCL1, EGR1, F3, HBEGF, NR4A1, NR4A2, NR4A3, PLPP3, PTGS2, SGK1, SOCS3
Column: 41598_2019_41115_MOESM1_ESM.docx-2-Target_gene
Caption: same steroid-like backbone, except the position and number of attached sugar moieties (Supplementary Fig. **1A,B**)  Supplementary Information

Paper: PMC6418182
